Gene lists read by software from the paper's tables and supplementary files (Rummagene). Names were converted to human gene symbols, whatever the organism studied; row order is not kept.

Genes (6): GPANK1, C6orf47, BAG6, PRB3, CLIC1, MSH5
Column: 12906_2025_Article_4775.nxml-Table_1-Interviewee

Paper: PMC11863515
